Paper: PMC9297641 (part 90 of 92)
Source: Rummagene, which extracts columns of genes from supplementary tables. Genes are given as human symbols even where the study used another organism, and not in the table's order.

Column: 12920_2022_1306_MOESM3_ESM.xlsx-KEGG_gene_sets_used_in_the_GSEA-Unnamed_74
Caption: Additional file 3. GO and KEGG gene sets used in the GSEA
Genes (43): PLCG1, IL5RA, IL15, INPP5D, WWP1, COX6A1, FRAT2, NT5E, COX6C, ATP2B1, SMAD2, MAPK3, TJAP1, BAIAP2, CHAD, WNT7A, PRKAR1B, PIK3R1, IFNA14, GGA3, CCNE2, PIK3R3, NDUFB7, UBE2Q1, IKBKG, CTNNB1, CLDN1, HLA-DPB1, PXN, RALB, IRAK1, AURKA, SOS1, AQR, RPLP1, NDUFS3, PDE6H, RASA1, MAP2K5, OR4D11, GABBR1, MAP2K1, CCNB1

Column: 12920_2022_1306_MOESM3_ESM.xlsx-KEGG_gene_sets_used_in_the_GSEA-Unnamed_75
Caption: Additional file 3. GO and KEGG gene sets used in the GSEA
Genes (43): IL10RB, WNT7B, RPS27A, TEC, PRPF4, CXCR3, CKS1B, PAK4, OR2A5, MAP2K7, PRKCG, NDUFV1, ANAPC10, EFNA1, POLR2J2, SPTAN1, YWHAQ, RALA, TK2, MAPK7, ACTG2, CALM3, PIK3CD, PIK3CG, HLA-DQA1, UQCRH, ATP6V0A2, POLR2A, LTB, NDUFB5, GRB2, PIK3CA, CD40, ADRA1D, PLCG2, CLDN11, HLA-C, PPP2CB, IL6, ICAM1, MAPK9, RPS6KA2, IQGAP2

Column: 12920_2022_1306_MOESM3_ESM.xlsx-KEGG_gene_sets_used_in_the_GSEA-Unnamed_76
Caption: Additional file 3. GO and KEGG gene sets used in the GSEA
Genes (44): NDUFB8, PRKG1, ADRA1B, CLDN7, PIK3R3, NEO1, WNT2, PARK7, RASA2, ATF4, GRIN1, TNFRSF25, GSK3B, UQCRFS1, OR8K5, CSK, PPP2R2A, EPOR, PDE6G, SMC3, PDIA3, ITGA4, HK3, RPLP0, SOS1, NCKAP1, AIFM1, CSF3R, PTK2B, LSM3, RCHY1, CHEK2, FUCA1, DPYSL5, UPP1, IFNA16, MAPK9, RAPGEF1, PIK3R2, PIK3CB, SHC2, HLA-DRB1, PIK3R1, CXCR4

Column: 12920_2022_1306_MOESM3_ESM.xlsx-KEGG_gene_sets_used_in_the_GSEA-Unnamed_77
Caption: Additional file 3. GO and KEGG gene sets used in the GSEA
Genes (41): POLR2D, ITGA3, HLA-DRA, MAPK1, CLDN4, MAPK3, CDC23, MAPK8IP2, PIK3CD, WNT3, PIK3CG, MAPK10, NTRK1, HLA-C, SEMA3A, UBE2W, SOD1, LTBR, HBEGF, IL3RA, BIRC2, NPC2, ADRA1A, NDUFS5, HLA-B, UQCRC2, CTNNB1, RPS6KA3, RPS28, OR6B3, SF3B4, PRKACA, PIK3R2, TRPC1, TBK1, HLA-DQA2, ENTPD6, CYC1, CBLB, VAV3, PPP2CA

Column: 12920_2022_1306_MOESM3_ESM.xlsx-KEGG_gene_sets_used_in_the_GSEA-Unnamed_78
Caption: Additional file 3. GO and KEGG gene sets used in the GSEA
Genes (40): ITGA2B, SLC25A31, PRKACB, PRKCI, PPIH, PIK3CA, HRAS, WWP1, HLA-DQB1, PIK3R1, GRB2, PTAFR, OR51A7, PPP2R2B, ADORA2A, ATP6V0D1, CBL, UNC5C, MAP2K2, PPP2R1A, DVL3, HLA-B, ARPC1A, NDUFS2, KIR2DL5A, UQCRC1, DCK, RASGRF1, GRIN2B, ENTPD5, CCNE1, RPS24, CLDN3, APC, CTNNB1, PIK3CG, EP300, IL22RA1, ABI2, GPR37

Column: 12920_2022_1306_MOESM3_ESM.xlsx-KEGG_gene_sets_used_in_the_GSEA-Unnamed_79
Caption: Additional file 3. GO and KEGG gene sets used in the GSEA
Genes (40): PIK3R1, RRAS, ENTPD4, CXCL9, RPS9, NCF1, PTPRF, MAP2K5, LRRK2, NRP1, F2R, OR51T1, PPIL2, NDUFS3, WNT6, IL2RG, GSK3B, RAMP3, GHSR, GNB5, POLR2C, ENTPD3, RAC1, PSME1, MAPK8, COX6B1, MAPK1, SH3GL3, PIAS4, ITGA7, ESAM, PLCB2, PIK3R2, PPP2R1B, ACTB, MAPK3, SLU7, CD40LG, ITK, RAC2

Column: 12920_2022_1306_MOESM3_ESM.xlsx-KEGG_gene_sets_used_in_the_GSEA-Unnamed_80
Caption: Additional file 3. GO and KEGG gene sets used in the GSEA
Genes (37): UBE3C, PHF5A, PIK3CB, DVL2, PSME2, FZD10, RAMP1, ROCK2, NDUFB5, WNT16, GH2, MAPK3, NDUFB3, HLA-DMB, ITPR1, SGSH, RPS6KA4, PRKACG, PIK3R2, MAP2K1, CDKN2A, RPS23, PIK3CG, LAT, ANAPC13, OR8A1, FGFR4, SOS1, TSG101, CD40, IL2RB, SOD2, ITGA5, ARHGEF6, ADCY8, CLDN11, ENTPD1

Column: 12920_2022_1306_MOESM3_ESM.xlsx-KEGG_gene_sets_used_in_the_GSEA-Unnamed_81
Caption: Additional file 3. GO and KEGG gene sets used in the GSEA
Genes (37): MAP2K6, CDKN1C, AP1M2, OR5AS1, BAX, PRKAG3, CREB3L2, ADCY9, PKMYT1, ACTA2, MAPK7, HSP90AB1, EGFR, HLA-A, CYC1, LYN, IFNG, ITGAL, SNRPA, HLA-DMA, RAC3, CBLB, RYR1, ADORA3, RAC1, PLCG1, NT5C, MAPK1, UBE2J1, PPP2CB, COL5A1, NDUFB1, IL18RAP, PIK3CD, RPS21, RAP1A, PAK1

Column: 12920_2022_1306_MOESM3_ESM.xlsx-KEGG_gene_sets_used_in_the_GSEA-Unnamed_82
Caption: Additional file 3. GO and KEGG gene sets used in the GSEA
Genes (37): CD40LG, KIDINS220, PPP2CA, TLR3, B2M, MAPK1, PIK3R3, MAPK8IP3, CD68, ADCY6, FZD3, FZD5, NME7, VAV3, KIR2DL1, NDUFB2, PLCG2, OSM, ANAPC11, RBM8A, ITGAM, RPS7, COX11, GNAI3, CASP3, RAMP2, CDKN1B, PDGFRB, CDK2, ERBB4, RAPGEF1, PLCB1, HLA-A, CXCL9, HRH1, OR1J1, ITPR2

Column: 12920_2022_1306_MOESM3_ESM.xlsx-KEGG_gene_sets_used_in_the_GSEA-Unnamed_83
Caption: Additional file 3. GO and KEGG gene sets used in the GSEA
Genes (36): HLA-DRB1, CDC26, PLD1, MAP3K6, SEMA5B, CD63, DKK1, REST, RAC1, CDKN1A, OR10G7, HRAS, CRK, ADCY7, MITF, LIF, F11R, ADCY9, PPP2R1A, PIK3R3, TLR4, AK3, PIK3R1, HSPA1L, SNRPA1, ITPR1, PPP1R3A, SAE1, COL2A1, RAP1B, MMP14, RPL10L, ITGAD, CBL, GRIN3B, COX15

Column: 12920_2022_1306_MOESM3_ESM.xlsx-KEGG_gene_sets_used_in_the_GSEA-Unnamed_84
Caption: Additional file 3. GO and KEGG gene sets used in the GSEA
Genes (35): NDUFA10, GLB1, MAS1, UBA2, ITGAE, RPL7, OR5M10, PIK3R2, PPP3CB, BCR, PDCD1, COL4A1, HLA-DRA, CXCL12, SOS1, CDK4, GH2, SNRPB, CLDN7, IL15RA, SRC, CDKN2D, ADORA2B, UQCRB, PLCD1, RPS6KB1, KIR2DS4, FZD2, TLR1, CXXC4, GMPS, CASP3, HRAS, HSPA1B, CLDN14

Column: 12920_2022_1306_MOESM3_ESM.xlsx-KEGG_gene_sets_used_in_the_GSEA-Unnamed_85
Caption: Additional file 3. GO and KEGG gene sets used in the GSEA
Genes (31): FOS, CCR10, SNRPB2, CD48, PIK3CA, IL18R1, CCNA1, IFNGR2, RHOBTB2, SEMA3B, CTSF, PAK4, ERBB3, ATF4, PARVB, CLDN19, MAPK1, DVL1, PPP3CA, PPP2R1B, OR5M9, ITPR2, PAX8, MAP3K12, POLR2J3, PPP3CB, F2R, RPL6, RPS6KB2, ADCY7, POLR3K

Column: 12920_2022_1306_MOESM3_ESM.xlsx-KEGG_gene_sets_used_in_the_GSEA-Unnamed_86
Caption: Additional file 3. GO and KEGG gene sets used in the GSEA
Genes (30): PPP2R5A, CLDN9, GNB1, COL4A2, PTPRF, HSPA2, CREB5, KIR2DS3, TLR2, FOSL1, FGFR3, POLR1B, NDUFAB1, P2RY10, MANBA, RPS6KA1, IL15, GSK3B, CUL5, PPP3CA, ARAF, PRKCZ, OR1L8, MRAS, CASP9, PRKCA, CDKN2B, PCBP1, ITGA4, TNFSF4

Column: 12920_2022_1306_MOESM3_ESM.xlsx-KEGG_gene_sets_used_in_the_GSEA-Unnamed_87
Caption: Additional file 3. GO and KEGG gene sets used in the GSEA
Genes (30): TNFRSF4, CDKN2C, CLDN15, PSEN2, IFNG, OXTR, RAB11FIP4, MSN, CCNE2, CUL1, IFNGR2, COX6A1, PLCB3, NPR2, YWHAQ, CLDN4, MAN2B1, ITGA3, OR1N2, PPIL1, RASA1, PIK3CA, KEAP1, MAX, IRF5, RRM2B, CRKL, SEMA3E, BRAF, TSC1

Column: 12920_2022_1306_MOESM3_ESM.xlsx-KEGG_gene_sets_used_in_the_GSEA-Unnamed_88
Caption: Additional file 3. GO and KEGG gene sets used in the GSEA
Genes (29): RPS6KA2, COL4A4, GSK3B, SNRPD1, GLRA1, CD226, XCR1, PIK3CG, PSAP, CX3CR1, ITGA2B, PDE1A, OR1N1, WNT10A, PLCB4, HRAS, AVPR1A, GRB2, IFNGR1, CCNB2, LAT, EXOC4, SH3GL1, PIK3CB, FZR1, DPYSL2, CASP8, SYVN1, UQCRH

Column: 12920_2022_1306_MOESM3_ESM.xlsx-KEGG_gene_sets_used_in_the_GSEA-Unnamed_89
Caption: Additional file 3. GO and KEGG gene sets used in the GSEA
Genes (29): PPP1CC, UQCRFS1, PIK3CD, CD99, CLDN3, VAV1, OR8J1, CTNS, POLR2J2, ITGA7, ROCK2, PSEN1, THOC2, PPP2R5E, SMC3, GLP1R, KIR2DL4, CCL3L3, SMAD3, IFNAR1, SKP2, PTK2B, RARB, TNNC2, EPS15, LIMK2, RPS6KA3, IL6, MAPK8

Column: 12920_2022_1306_MOESM3_ESM.xlsx-KEGG_gene_sets_used_in_the_GSEA-Unnamed_90
Caption: Additional file 3. GO and KEGG gene sets used in the GSEA
Genes (30): BCL10, NDUFA9, MAD2L2, NCF1, RAB3B, FGF9, PIAS2, CDC42, PIK3R1, NPR1, IFNAR2, UQCRC2, DNM1L, TCF7, ANAPC13, HPRT1, PPP1CA, PRDM4, PDGFRB, OR1S2, ULBP1, RYR2, FGF17, LIMK1, SNRPC, PDPK1, ITGA5, LIPA, CRHR1, CNTNAP2

Column: 12920_2022_1306_MOESM3_ESM.xlsx-KEGG_gene_sets_used_in_the_GSEA-Unnamed_91
Caption: Additional file 3. GO and KEGG gene sets used in the GSEA
Genes (30): GRB2, OR8B12, PPP2R5D, HSPA1A, MPZ, ITGB3, RYR3, SMAD4, ACTB, MAPKAPK2, P2RX4, CUL7, NDUFA7, KIR2DS1, PPP1CB, NOX3, EDA, PCNA, GART, UQCRC1, RARA, IL21, ABLIM1, ADRA1D, PPIE, AP1S2, PLCB2, IL4, PDGFRB, IRF7

Column: 12920_2022_1306_MOESM3_ESM.xlsx-KEGG_gene_sets_used_in_the_GSEA-Unnamed_92
Caption: Additional file 3. GO and KEGG gene sets used in the GSEA
Genes (29): PPP2R5C, MPZL1, RAPGEF4, CUL1, OR10S1, IL2RA, TFRC, FGF6, FYN, PAPSS1, TTK, KIR2DL2, PIK3R2, ADRA1B, SOS2, SIN3A, WASF2, FGF11, GSK3B, NDUFA8, RAC1, SRC, ROCK2, ITGB4, AP1M1, CXCL14, P2RX5, PPID, MAPK3

Column: 12920_2022_1306_MOESM3_ESM.xlsx-KEGG_gene_sets_used_in_the_GSEA-Unnamed_93
Caption: Additional file 3. GO and KEGG gene sets used in the GSEA
Genes (28): FGF5, VASP, TCF7L2, IL22RA1, PKLR, CYBA, SH3GL2, PSEN1, KIR2DL3, IL5, ADRA1A, FGF13, FBXW7, PKMYT1, BRAF, OR4D5, LAPTM4B, PHKG1, ADCY8, P2RX1, NDUFB3, EDAR, PTEN, PPP2R5B, NDUFV3, PTPRC, SEMA7A, PAPSS2

Column: 12920_2022_1306_MOESM3_ESM.xlsx-KEGG_gene_sets_used_in_the_GSEA-Unnamed_94
Caption: Additional file 3. GO and KEGG gene sets used in the GSEA
Genes (27): PIK3CG, NCAM1, RPS6KA1, CDK2, KCNMB4, PHKG2, EPHA1, SMAD2, CXCL10, HCLS1, IL20RA, SLC9A1, FOS, CUL2, ITGB5, COX6B2, INSR, SMAP1, P2RX3, NAPSA, NT5M, NDUFB1, FGF3, IRAK2, IL24, OR2A2, TNFRSF10A

Column: 12920_2022_1306_MOESM3_ESM.xlsx-KEGG_gene_sets_used_in_the_GSEA-Unnamed_95
Caption: Additional file 3. GO and KEGG gene sets used in the GSEA
Genes (27): PRKCG, PIK3CG, PLCB1, RAB11FIP2, EPHA3, CDK4, OR8H3, SHC4, NTF3, IFNG, ARHGEF1, IL6R, HEXB, MAPKAPK3, CD58, FGF1, CUL3, CCKAR, DLG4, ADCY4, WNT1, SOS1, CNTFR, COX4I2, DIAPH3, CDC26, VAV3

Column: 12920_2022_1306_MOESM3_ESM.xlsx-KEGG_gene_sets_used_in_the_GSEA-Unnamed_96
Caption: Additional file 3. GO and KEGG gene sets used in the GSEA
Genes (26): IMPDH1, VAV3, PDE1A, MAPK8, KDR, E2F5, TNFSF13B, UBE3B, NEGR1, PIK3R3, IL1B, AP3S1, BRS3, ADCY9, DOCK1, TBPL2, EPHA4, IKBKG, IRAK1, VAV1, IFNGR1, PTCH2, RPS6, AMOTL1, CYBB, OR5T3

Column: 12920_2022_1306_MOESM3_ESM.xlsx-KEGG_gene_sets_used_in_the_GSEA-Unnamed_97
Caption: Additional file 3. GO and KEGG gene sets used in the GSEA
Genes (25): KIT, CLDN11, CRLF2, RAP1A, ITGB3, CUL4A, IMPDH2, SEMA4G, ERBB4, NDUFB2, HRAS, SUMF1, PDGFC, PPP1R3D, F2RL1, PIK3R1, FGF2, TNFRSF10D, CLDN14, ITGB7, CDK4, SNCA, EP300, OR5B21, ADCY6

Column: 12920_2022_1306_MOESM3_ESM.xlsx-KEGG_gene_sets_used_in_the_GSEA-Unnamed_98
Caption: Additional file 3. GO and KEGG gene sets used in the GSEA
Genes (25): SPRY2, FGF23, VEGFA, TAAR1, CUL4B, SYK, POLR3H, OR56A1, MAPT, ITGAV, WEE1, MAPK1, WNT7A, PPP3CB, PIK3R2, CACNA1A, FGF21, EP300, ITGB4, MCOLN1, CLDN9, SDC3, CHUK, PIK3R3, FGFR4

Column: 12920_2022_1306_MOESM3_ESM.xlsx-KEGG_gene_sets_used_in_the_GSEA-Unnamed_99
Caption: Additional file 3. GO and KEGG gene sets used in the GSEA
Genes (24): CACNG3, GIT2, ITGB1, GRIN1, HRAS, RAF1, AP1S1, FES, NDUFB10, GSK3B, ITGB5, ANAPC2, E2F4, EPB41L2, ITPR1, MICB, CLDN7, POLR2J3, BAD, RAP1B, OR8H1, MCHR2, VEGFB, IL6ST

Column: 12920_2022_1306_MOESM3_ESM.xlsx-KEGG_gene_sets_used_in_the_GSEA-Unnamed_100
Caption: Additional file 3. GO and KEGG gene sets used in the GSEA
Genes (24): FANCL, EPB41L1, HEXA, NTSR1, ADCY7, E2F3, MKNK2, GRIN2A, IRAK3, CCR9, NDUFA10, ARAF, NDUFS8, WNT7B, AKT3, SPRY1, MAPK9, PPP3CA, CLDN4, DOCK1, POLR1A, FGFR3, OR51F1, MAPK8

Column: 12920_2022_1306_MOESM3_ESM.xlsx-KEGG_gene_sets_used_in_the_GSEA-Unnamed_101
Caption: Additional file 3. GO and KEGG gene sets used in the GSEA
Genes (23): VAV2, CDK5, PIP5K1A, PCK2, NDUFAB1, NPC1, OR52N1, MAPK10, IL7, LDLRAP1, TNFRSF10B, FGF18, CXCL1, NDUFC1, POLR3B, TAAR9, NGFR, PSEN1, ERBB2, PTPRM, EPB41, TP53, ANAPC4

Column: 12920_2022_1306_MOESM3_ESM.xlsx-KEGG_gene_sets_used_in_the_GSEA-Unnamed_102
Caption: Additional file 3. GO and KEGG gene sets used in the GSEA
Genes (24): CLDN3, NDUFA9, SLC17A5, E2F2, MAP2K2, ITGB7, ERBB3, NDUFC2, RGS3, OR5M3, PKLR, RET, P2RY6, SPP1, SMURF2, PDGFA, WNT2, IFNAR1, PARD3, STAM2, STK4, GSK3B, PIK3CA, SHC1

Column: 12920_2022_1306_MOESM3_ESM.xlsx-KEGG_gene_sets_used_in_the_GSEA-Unnamed_103
Caption: Additional file 3. GO and KEGG gene sets used in the GSEA
Genes (23): ITGA6, TNFRSF10C, FYN, OR5K2, CBLB, COL1A1, NDUFS1, CHRNA7, CCNE2, PLCB3, NDUFA7, CDC23, PIK3CB, PDGFB, P2RY11, ENTPD4, BAX, WNT3, CCR5, PIP5K1B, STK3, SCARB2, SOCS4

Column: 12920_2022_1306_MOESM3_ESM.xlsx-KEGG_gene_sets_used_in_the_GSEA-Unnamed_104
Caption: Additional file 3. GO and KEGG gene sets used in the GSEA
Genes (23): EPHA6, ITGAV, CBLB, PDGFRA, CLN5, COL1A2, OR52A5, GUK1, MAPK8IP1, CDK6, IFNAR2, WNT6, NDUFV2, PIK3CA, PIK3CD, NDUFA8, PLCB4, PRKCZ, CNTN2, HTR1D, CBL, MAP2K1, NOS3

Column: 12920_2022_1306_MOESM3_ESM.xlsx-KEGG_gene_sets_used_in_the_GSEA-Unnamed_105
Caption: Additional file 3. GO and KEGG gene sets used in the GSEA
Genes (22): MICA, LIPE, P2RY1, GAB1, NDUFB6, CACNA1D, CCL27, CTNNB1, RAP1A, PSD3, GUCY2F, OR51M1, TPP1, ITGB1, CBL, NDUFV3, PIK3CB, ACVR2A, FZD3, CCNB2, TLN2, CD40LG

Column: 12920_2022_1306_MOESM3_ESM.xlsx-KEGG_gene_sets_used_in_the_GSEA-Unnamed_106
Caption: Additional file 3. GO and KEGG gene sets used in the GSEA
Genes (22): KIT, ACVR1B, COX6B2, MAPT, P2RX7, PIM1, PPP2CB, NDUFS4, CLTA, ITGAX, HSPA6, PDGFC, ADK, CACNA1E, PIK3R3, CNTNAP1, MKNK2, WAS, NEDD4, FASLG, CDK7, OR4D10

Column: 12920_2022_1306_MOESM3_ESM.xlsx-KEGG_gene_sets_used_in_the_GSEA-Unnamed_107
Caption: Additional file 3. GO and KEGG gene sets used in the GSEA
Genes (22): COX4I2, PREX1, ITPA, HTR1E, SHC2, EIF4E2, RB1, RAP1B, CACNA1B, CD40, PPP2CA, NDUFB7, VAV2, TRIM32, VCL, ACVR1, CLTB, PIK3CD, RAB5C, MAD2L2, NCR3, OR5AN1

Column: 12920_2022_1306_MOESM3_ESM.xlsx-KEGG_gene_sets_used_in_the_GSEA-Unnamed_108
Caption: Additional file 3. GO and KEGG gene sets used in the GSEA
Genes (22): GPX1, TNFRSF13B, CLN3, PPP3CB, FZR1, PPP2R1A, ARAF, NDUFV1, ATF4, NOS1, LIF, HDAC1, DAB2, POLR1C, CD244, SHC3, OR5AR1, RHOA, CTSG, GLG1, CASP3, ITGB2

Column: 12920_2022_1306_MOESM3_ESM.xlsx-KEGG_gene_sets_used_in_the_GSEA-Unnamed_109
Caption: Additional file 3. GO and KEGG gene sets used in the GSEA
Genes (22): PPP3CB, IL25, POLE4, CLTC, CDH15, FGF20, TBL1X, FGFR3, IRS1, CXCR4, TRIP10, PPP3CA, TBP, NDUFB8, SMURF2, HDAC2, OR51E2, GH2, VEGFA, P2RY2, MYLK2, TRIP12

Column: 12920_2022_1306_MOESM3_ESM.xlsx-KEGG_gene_sets_used_in_the_GSEA-Unnamed_110
Caption: Additional file 3. GO and KEGG gene sets used in the GSEA
Genes (22): AP2S1, TNFSF15, ACP2, HTR1A, PFN4, PPP3CA, UBE2F, HRAS, ADCY4, GNG8, IFNW1, ZNF274, NDUFS5, RRM1, CLDN14, PPP2R1B, ITGB8, CCNH, CACNA1H, OR51Q1, PIAS2, PPP1R3B

Column: 12920_2022_1306_MOESM3_ESM.xlsx-KEGG_gene_sets_used_in_the_GSEA-Unnamed_111
Caption: Additional file 3. GO and KEGG gene sets used in the GSEA
Genes (21): CCL28, VEGFB, FGF17, VPS37A, PIK3R3, TSLP, NDUFS2, CACNA1I, PIK3CA, ANAPC13, GZMA, NTRK2, ROCK2, GNA12, IL9R, POLR3D, P2RX2, OR2Z1, AP2M1, NLGN4X, GAA

Column: 12920_2022_1306_MOESM3_ESM.xlsx-KEGG_gene_sets_used_in_the_GSEA-Unnamed_112
Caption: Additional file 3. GO and KEGG gene sets used in the GSEA
Genes (21): CUL2, PIK3CB, PDGFC, NKD1, CLDN9, CREB3L2, ITPKA, RRM2, CXCL1, FBXO2, PPP3CB, PRKCD, EGFR, IL4, EDNRB, ACP5, PIK3CG, ATF4, OR51I1, PXN, SOCS4

Column: 12920_2022_1306_MOESM3_ESM.xlsx-KEGG_gene_sets_used_in_the_GSEA-Unnamed_113
Caption: Additional file 3. GO and KEGG gene sets used in the GSEA
Genes (20): CHRNA10, IL4R, CCND1, ADORA2A, FAS, VCL, NDUFS3, PDE8B, TNF, IL2RG, HCK, GRB2, NDUFS8, FOS, IRS4, FZD10, OR51I2, NAGA, PIK3CA, HERC4

Column: 12920_2022_1306_MOESM3_ESM.xlsx-KEGG_gene_sets_used_in_the_GSEA-Unnamed_114
Caption: Additional file 3. GO and KEGG gene sets used in the GSEA
Genes (20): PDGFA, NAGLU, FGF11, ITPKB, PPP3CA, PIK3CB, POLR3GL, TAOK2, FZD5, IFNA4, NTRK1, WWP2, RAC2, OR52D1, PIK3CD, GNA13, VPS37B, CHRM3, SPRY3, NDUFB10

Column: 12920_2022_1306_MOESM3_ESM.xlsx-KEGG_gene_sets_used_in_the_GSEA-Unnamed_115
Caption: Additional file 3. GO and KEGG gene sets used in the GSEA
Genes (19): IL5, RPS6KA6, PIK3R1, BCL2, SHC2, OR52H1, TAAR8, NT5E, TNFRSF6B, WNT10A, EGFR, WASL, CYFIP1, RUVBL1, PIK3CD, IL2RB, UBE2C, APP, NDUFC1

Column: 12920_2022_1306_MOESM3_ESM.xlsx-KEGG_gene_sets_used_in_the_GSEA-Unnamed_116
Caption: Additional file 3. GO and KEGG gene sets used in the GSEA
Genes (19): CCL28, PPARD, CNR2, FGF13, PIK3CG, PIK3R2, RASGRP2, NDUFB5, OR5V1, SHC2, CACNG8, PDGFB, FASLG, CBLB, NDUFC2, ADORA2B, CHRM3, NPR2, CDC26

Column: 12920_2022_1306_MOESM3_ESM.xlsx-KEGG_gene_sets_used_in_the_GSEA-Unnamed_117
Caption: Additional file 3. GO and KEGG gene sets used in the GSEA
Genes (19): CBL, G6PC1, SOCS7, ITPR1, ITGB8, CDK5, SMAD3, OR2B2, NPR1, CNR1, FYN, NTRK3, NDUFV2, PPP3CB, PPP5C, MAP2K1, PDGFRA, HERC3, IL7R

Column: 12920_2022_1306_MOESM3_ESM.xlsx-KEGG_gene_sets_used_in_the_GSEA-Unnamed_118
Caption: Additional file 3. GO and KEGG gene sets used in the GSEA
Genes (18): IL12RB1, PSD, BIRC6, ITPR2, SREBF1, RDX, ENTPD6, PPP3CC, ETS1, ADCY4, CYSLTR1, ARHGAP5, IL5RA, FAS, OR52E4, PIK3CG, NDUFS1, TP53

Column: 12920_2022_1306_MOESM3_ESM.xlsx-KEGG_gene_sets_used_in_the_GSEA-Unnamed_119
Caption: Additional file 3. GO and KEGG gene sets used in the GSEA
Genes (18): PIK3R1, PXN, IL12RB2, PPP3CA, CYC1, SMAD4, CALCR, SPHK2, ERCC8, VAV3, ENTPD5, NDUFS4, CACNG6, CCR3, IRS1, NEDD4, PRKX, PAK1

Column: 12920_2022_1306_MOESM3_ESM.xlsx-KEGG_gene_sets_used_in_the_GSEA-Unnamed_120
Caption: Additional file 3. GO and KEGG gene sets used in the GSEA
Genes (17): CYFIP2, NDUFB6, HTR6, CCR4, OR52N2, VIPR1, IL6, PIK3R1, IL11RA, MID1, PPP2R5A, EGF, SMAD2, PIK3CG, PPP3R1, CRK, ENTPD3

Column: 12920_2022_1306_MOESM3_ESM.xlsx-KEGG_gene_sets_used_in_the_GSEA-Unnamed_121
Caption: Additional file 3. GO and KEGG gene sets used in the GSEA
Genes (16): HTR7, PIK3R2, PARD6G, IL12A, NUDT5, MAP2K4, NDUFV1, CRKL, GPR156, PDGFA, CXCR6, OR52E6, SH2D1A, PPP2R5E, IRS4, RUNX1

Column: 12920_2022_1306_MOESM3_ESM.xlsx-KEGG_gene_sets_used_in_the_GSEA-Unnamed_122
Caption: Additional file 3. GO and KEGG gene sets used in the GSEA
Genes (15): PIK3R2, PDGFB, ATF2, TAAR2, ENTPD1, CCR5, HTR2A, KDR, PIK3R1, IKBKG, OR52N5, SH3KBP1, PPP2R5D, NDUFB7, CCND2

Column: 12920_2022_1306_MOESM3_ESM.xlsx-KEGG_gene_sets_used_in_the_GSEA-Unnamed_123
Caption: Additional file 3. GO and KEGG gene sets used in the GSEA
Genes (14): PRKCZ, TNFRSF1B, PDGFRA, PDGFRB, RAB5B, PPP2R5C, HTR2C, HRAS, CDC42, GRM4, NDUFB8, PFAS, OR2B3, PIK3R2

Column: 12920_2022_1306_MOESM3_ESM.xlsx-KEGG_gene_sets_used_in_the_GSEA-Unnamed_124
Caption: Additional file 3. GO and KEGG gene sets used in the GSEA
Genes (13): OR8J3, CCR6, ACTN2, MAP4K3, RAB4A, TNFRSF1A, NDUFS5, APRT, WNT1, PPP2R5B, GRM2, SLC8A2, TMSB4X

Column: 12920_2022_1306_MOESM3_ESM.xlsx-KEGG_gene_sets_used_in_the_GSEA-Unnamed_125
Caption: Additional file 3. GO and KEGG gene sets used in the GSEA
Genes (13): RUNX1T1, PLA2G6, PRPS1L1, IFNA21, CCR7, FZD2, PPARG, KISS1R, EHD4, PAK1, AVPR1A, CCND3, OR52L1

Column: 12920_2022_1306_MOESM3_ESM.xlsx-KEGG_gene_sets_used_in_the_GSEA-Unnamed_126
Caption: Additional file 3. GO and KEGG gene sets used in the GSEA
Genes (12): PLA2G2E, CRK, GRB2, HRH2, RAB5A, NDUFS2, WNT7A, GRM8, SOS2, PPAT, TNFRSF18, OR2AG2

Column: 12920_2022_1306_MOESM3_ESM.xlsx-KEGG_gene_sets_used_in_the_GSEA-Unnamed_127
Caption: Additional file 3. GO and KEGG gene sets used in the GSEA
Genes (12): ADRA1D, CCR3, NME7, OR2T1, CRKL, TP53, PLA2G10, CHRNG, CBLB, PAK3, MAPK3, AP2S1

Column: 12920_2022_1306_MOESM3_ESM.xlsx-KEGG_gene_sets_used_in_the_GSEA-Unnamed_128
Caption: Additional file 3. GO and KEGG gene sets used in the GSEA
Genes (12): EHD2, ADRA1B, TNFRSF12A, CDC42, CXCL16, MAP4K4, CHRNE, WNT7B, OR6N2, NDUFS3, NT5C, RAF1

Column: 12920_2022_1306_MOESM3_ESM.xlsx-KEGG_gene_sets_used_in_the_GSEA-Unnamed_129
Caption: Additional file 3. GO and KEGG gene sets used in the GSEA
Genes (12): PRKCA, NDUFB5, CHRNA9, OR2T2, IL2RA, ADRA1A, IFNA7, RAC1, ALLC, CBL, RPS6KA5, ACTN2

Column: 12920_2022_1306_MOESM3_ESM.xlsx-KEGG_gene_sets_used_in_the_GSEA-Unnamed_130
Caption: Additional file 3. GO and KEGG gene sets used in the GSEA
Genes (11): OR1L4, WNT2, SOS1, F2RL3, GRPR, BRAF, EHD3, SOS2, CCR4, SHC1, CYC1

Column: 12920_2022_1306_MOESM3_ESM.xlsx-KEGG_gene_sets_used_in_the_GSEA-Unnamed_131
Caption: Additional file 3. GO and KEGG gene sets used in the GSEA
Genes (11): MAPK1, OR2AG1, AP2M1, CHRNA6, IKBKB, IFNA8, CLTA, CTNNA2, PAK2, PAK3, CD38

Column: 12920_2022_1306_MOESM3_ESM.xlsx-KEGG_gene_sets_used_in_the_GSEA-Unnamed_132
Caption: Additional file 3. GO and KEGG gene sets used in the GSEA
Genes (11): OR10C1, RAF1, MYL9, PLA2G4B, CCR5, SNF8, FGF23, CHRNA5, PPP3CB, IKBKG, CLTB

Column: 12920_2022_1306_MOESM3_ESM.xlsx-KEGG_gene_sets_used_in_the_GSEA-Unnamed_133
Caption: Additional file 3. GO and KEGG gene sets used in the GSEA
Genes (11): GRIK5, SRC, WNT3, CLTC, OR2G3, IFNA10, RHOA, HRAS, MAP3K11, PTAFR, PAK2

Column: 12920_2022_1306_MOESM3_ESM.xlsx-KEGG_gene_sets_used_in_the_GSEA-Unnamed_134
Caption: Additional file 3. GO and KEGG gene sets used in the GSEA
Genes (11): PRKCG, CCR6, PPP3CA, CHRNA4, VPS4B, MYL9, HDAC1, OR7G1, RASSF5, GSK3B, CACNA2D2

Column: 12920_2022_1306_MOESM3_ESM.xlsx-KEGG_gene_sets_used_in_the_GSEA-Unnamed_135
Caption: Additional file 3. GO and KEGG gene sets used in the GSEA
Genes (11): RHOA, CCR1, IFNA13, STAM2, GRIN1, HDAC2, OR2A25, CACNA1H, WNT6, ERBB2, DAXX

Column: 12920_2022_1306_MOESM3_ESM.xlsx-KEGG_gene_sets_used_in_the_GSEA-Unnamed_136
Caption: Additional file 3. GO and KEGG gene sets used in the GSEA
Genes (11): INS, CCR7, OR4C45, AKT3, GRIN2A, CHMP2A, RAC2, CTNNB1, GSK3A, CACNA1I, TBPL1

Column: 12920_2022_1306_MOESM3_ESM.xlsx-KEGG_gene_sets_used_in_the_GSEA-Unnamed_137
Caption: Additional file 3. GO and KEGG gene sets used in the GSEA
Genes (10): ITK, IFNA14, GIT1, OR13C9, GADD45G, CYSLTR2, CCNA1, CHRNA7, RAC2, RAC3

Column: 12920_2022_1306_MOESM3_ESM.xlsx-KEGG_gene_sets_used_in_the_GSEA-Unnamed_138
Caption: Additional file 3. GO and KEGG gene sets used in the GSEA
Genes (10): TBXA2R, GRIN2B, WASL, KDR, GRK6, FGF20, IFNA16, FGF18, OR4A15, GNG12

Column: 12920_2022_1306_MOESM3_ESM.xlsx-KEGG_gene_sets_used_in_the_GSEA-Unnamed_139
Caption: Additional file 3. GO and KEGG gene sets used in the GSEA
Genes (10): ROCK2, CHRNA3, IL26, MYLK2, STK4, HRH1, RELB, RABEP1, RAC3, OR7C2

Column: 12920_2022_1306_MOESM3_ESM.xlsx-KEGG_gene_sets_used_in_the_GSEA-Unnamed_140
Caption: Additional file 3. GO and KEGG gene sets used in the GSEA
Genes (9): MAPKAPK5, MYLK2, RAB11FIP3, STK36, OR2H2, CHRNA2, RAP1A, PPP1CA, CXCL16

Column: 12920_2022_1306_MOESM3_ESM.xlsx-KEGG_gene_sets_used_in_the_GSEA-Unnamed_141
Caption: Additional file 3. GO and KEGG gene sets used in the GSEA
Genes (9): NR3C1, OR4S1, SSH3, CLTA, FZD10, IL10, PIK3R3, RELA, MAPK3

Column: 12920_2022_1306_MOESM3_ESM.xlsx-KEGG_gene_sets_used_in_the_GSEA-Unnamed_142
Caption: Additional file 3. GO and KEGG gene sets used in the GSEA
Genes (9): RAP1B, PPP1CA, GNA12, FZD5, OR2T6, LTB4R, IL10RA, RAC1, CLTB

Column: 12920_2022_1306_MOESM3_ESM.xlsx-KEGG_gene_sets_used_in_the_GSEA-Unnamed_143
Caption: Additional file 3. GO and KEGG gene sets used in the GSEA
Genes (9): IL10RB, PTEN, OR4C13, P2RY8, MAPK3, CLTC, HSPA8, TIAM2, SOS1

Column: 12920_2022_1306_MOESM3_ESM.xlsx-KEGG_gene_sets_used_in_the_GSEA-Unnamed_144
Caption: Additional file 3. GO and KEGG gene sets used in the GSEA
Genes (9): OR4C12, CHRNB1, CHMP4C, EPOR, PIK3R3, HSPB1, MAPK1, ARPC2, PF4

Column: 12920_2022_1306_MOESM3_ESM.xlsx-KEGG_gene_sets_used_in_the_GSEA-Unnamed_145
Caption: Additional file 3. GO and KEGG gene sets used in the GSEA
Genes (9): PTPRR, RALGDS, IL3RA, CHRNB3, CXCL3, OR6C3, MAPK8, FGF19, GRK4

Column: 12920_2022_1306_MOESM3_ESM.xlsx-KEGG_gene_sets_used_in_the_GSEA-Unnamed_146
Caption: Additional file 3. GO and KEGG gene sets used in the GSEA
Genes (9): MITF, EGFR, PF4V1, IL2RG, OR10H3, PARD3, GADD45A, P2RX2, RAC1

Column: 12920_2022_1306_MOESM3_ESM.xlsx-KEGG_gene_sets_used_in_the_GSEA-Unnamed_147
Caption: Additional file 3. GO and KEGG gene sets used in the GSEA
Genes (9): GSK3B, EGFR, SOS1, DDIT3, GRK5, GRK6, OR2T29, FOS, P2RY13

Column: 12920_2022_1306_MOESM3_ESM.xlsx-KEGG_gene_sets_used_in_the_GSEA-Unnamed_148
Caption: Additional file 3. GO and KEGG gene sets used in the GSEA
Genes (9): NTRK1, MAPK1, IL2RB, OR4C3, TNR, MAP3K14, PIK3CA, LAMA1, SCTR

Column: 12920_2022_1306_MOESM3_ESM.xlsx-KEGG_gene_sets_used_in_the_GSEA-Unnamed_149
Caption: Additional file 3. GO and KEGG gene sets used in the GSEA
Genes (9): EPN1, EGF, GSN, P2RY14, PIK3CB, PIAS3, TAOK1, OR11A1, CCR1

Column: 12920_2022_1306_MOESM3_ESM.xlsx-KEGG_gene_sets_used_in_the_GSEA-Unnamed_150
Caption: Additional file 3. GO and KEGG gene sets used in the GSEA
Genes (8): CXCL9, PDGFA, NKX3-1, ADCY3, EGFR, NPFFR1, IFNGR2, LAMA3

Column: 12920_2022_1306_MOESM3_ESM.xlsx-KEGG_gene_sets_used_in_the_GSEA-Unnamed_151
Caption: Additional file 3. GO and KEGG gene sets used in the GSEA
Genes (7): PIK3CD, TNXB, ITGA3, EGF, PDGFB, GRPR, CALML5

Column: 12920_2022_1306_MOESM3_ESM.xlsx-KEGG_gene_sets_used_in_the_GSEA-Unnamed_152
Caption: Additional file 3. GO and KEGG gene sets used in the GSEA
Genes (8): ITGA2B, LAMA2, TNFRSF10A, CYSLTR2, NLK, SSH1, NCF1, PDE1C

Column: 12920_2022_1306_MOESM3_ESM.xlsx-KEGG_gene_sets_used_in_the_GSEA-Unnamed_153
Caption: Additional file 3. GO and KEGG gene sets used in the GSEA
Genes (8): ELMO1, ITGA6, RRAS, IFNG, TBXA2R, CREBBP, CNGA3, PDGFRA

Column: 12920_2022_1306_MOESM3_ESM.xlsx-KEGG_gene_sets_used_in_the_GSEA-Unnamed_154
Caption: Additional file 3. GO and KEGG gene sets used in the GSEA
Genes (8): ITGA2, PDGFRB, PARD3, PRKACA, IFNGR1, SHC2, ARAF, CNGA4

Column: 12920_2022_1306_MOESM3_ESM.xlsx-KEGG_gene_sets_used_in_the_GSEA-Unnamed_155
Caption: Additional file 3. GO and KEGG gene sets used in the GSEA
Genes (8): HCRTR2, PPBP, PRKACB, SRC, OR5L2, TNFRSF10D, MMP2, GNG12

Column: 12920_2022_1306_MOESM3_ESM.xlsx-KEGG_gene_sets_used_in_the_GSEA-Unnamed_156
Caption: Additional file 3. GO and KEGG gene sets used in the GSEA
Genes (7): MRAS, ITGA1, PAK1, GRK4, OR5K1, BRCA2, TNFRSF10B

Column: 12920_2022_1306_MOESM3_ESM.xlsx-KEGG_gene_sets_used_in_the_GSEA-Unnamed_157
Caption: Additional file 3. GO and KEGG gene sets used in the GSEA
Genes (7): OR4D1, PIK3CA, IFNAR1, PRKACG, PARD3, COL4A1, ITGA6

Column: 12920_2022_1306_MOESM3_ESM.xlsx-KEGG_gene_sets_used_in_the_GSEA-Unnamed_158
Caption: Additional file 3. GO and KEGG gene sets used in the GSEA
Genes (7): CRK, TNFRSF10C, PRKACA, PIK3CB, GRK5, MMP1, DIAPH2

Column: 12920_2022_1306_MOESM3_ESM.xlsx-KEGG_gene_sets_used_in_the_GSEA-Unnamed_159
Caption: Additional file 3. GO and KEGG gene sets used in the GSEA
Genes (7): ITGA2, IFNAR2, CDC25B, PIK3CD, PRKACB, BRAF, PIK3CG

Column: 12920_2022_1306_MOESM3_ESM.xlsx-KEGG_gene_sets_used_in_the_GSEA-Unnamed_160
Caption: Additional file 3. GO and KEGG gene sets used in the GSEA
Genes (7): COL4A2, ITGA1, PRKACG, IL1RAP, CRKL, SHC2, PIK3R1

Column: 12920_2022_1306_MOESM3_ESM.xlsx-KEGG_gene_sets_used_in_the_GSEA-Unnamed_161
Caption: Additional file 3. GO and KEGG gene sets used in the GSEA
Genes (7): PLA2G2D, VAV3, TIAM2, OR1J2, FYN, MMP9, IL1B

Column: 12920_2022_1306_MOESM3_ESM.xlsx-KEGG_gene_sets_used_in_the_GSEA-Unnamed_162
Caption: Additional file 3. GO and KEGG gene sets used in the GSEA
Genes (7): OR10J1, MLH1, PIK3CG, CDC42, PIK3CA, AMHR2, LYN

Column: 12920_2022_1306_MOESM3_ESM.xlsx-KEGG_gene_sets_used_in_the_GSEA-Unnamed_163
Caption: Additional file 3. GO and KEGG gene sets used in the GSEA
Genes (7): COL4A4, PIK3R1, IL1R1, OR4F3, RASGRP1, PIK3R2, PIK3CB

Column: 12920_2022_1306_MOESM3_ESM.xlsx-KEGG_gene_sets_used_in_the_GSEA-Unnamed_164
Caption: Additional file 3. GO and KEGG gene sets used in the GSEA
Genes (6): PIK3CD, IL2RA, SRF, OR2A42, PIK3R2, SPI1

Column: 12920_2022_1306_MOESM3_ESM.xlsx-KEGG_gene_sets_used_in_the_GSEA-Unnamed_165
Caption: Additional file 3. GO and KEGG gene sets used in the GSEA
Genes (5): OR2V2, SOS2, IL21, ARHGEF1, IKBKB

Column: 12920_2022_1306_MOESM3_ESM.xlsx-KEGG_gene_sets_used_in_the_GSEA-Unnamed_167
Caption: Additional file 3. GO and KEGG gene sets used in the GSEA
Genes (5): ITGAV, PIK3R1, IL20RA, CNGB1, CHUK

Column: 12920_2022_1306_MOESM3_ESM.xlsx-KEGG_gene_sets_used_in_the_GSEA-Unnamed_168
Caption: Additional file 3. GO and KEGG gene sets used in the GSEA
Genes (5): ITGB1, OR7A17, BMPR2, CACNG1, PIK3R2
